Paper: PMC10232623
Source: Rummagene, which extracts columns of genes from supplementary tables. Genes are given as human symbols even where the study used another organism, and not in the table's order.

Column: 10495_2023_1823_MOESM3_ESM.xlsx-Sheet1-Table_S1_The_33_pyroptosis-related_genes
Caption: Supplementary file3 (XLSX 9 kb)
Genes (33): AIM2 CASP1 CASP3 CASP4 CASP5 CASP6 CASP8 CASP9 ELANE GPX4 GSDMA GSDMB GSDMC GSDMD GSDME IL18 IL1B IL6 NLRC4 NLRP1 NLRP2 NLRP3 NLRP6 NLRP7 NOD1 NOD2 PJVK PLCG1 PRKACA PYCARD SCAF11 TIRAP TNF
